Paper: PMC5145186
Gene lists read by software from the paper's tables and supplementary files (Rummagene). Names were converted to human gene symbols, whatever the organism studied; row order is not kept.

Column: pone.0167747.s007.xlsx-upstreamanalysis_LowI_vs_Conv-Upstream_Regulator
Caption: Table. In addition, we characterized the transcription factors and microRNAs (miRNAs) that regulate DEGs (**S5 Table**)  Upstream regulators analysis results for comparison among experimental diets using IPA.IPA prediction of upstream regulators that are activated or inhibited to explain the upregulated and downregulated genes observed in the experimental diets.(XLSX)  Click here for additional data file
Genes (332): ABCA1, ABHD5, ACACA, ACACB, ACAT1, ACLY, ACOX1, ACVR1B, ADGRL2, ADRB3, AGT, AHR, AKT1, ALDH1A1, ALDH2, ALOX12, AMBP, ANKRD42, APC, APOE, APP, ARRB1, ARRB2, ARRDC3, ATIC, ATP1A1, ATP2A2, ATP7B, B4GALT1, BMAL1, BPIFA1, BRD7, C5, C5AR1, C5AR2, C6, C7, C9, CACNA1A, CAMKK2, CAV3, CCL22, CCN2, CCR4, CEBPA, CEBPD, CETP, CFB, CFTR, CHUK, CIP2A, CLDN7, CLEC4E, CLOCK, CNTF, COL6A1, COL9A1, CPE, CPT1C, CREB1, CREBBP, CREBZF, CREM, CRY1, CRY2, CSF1, CSF3, CSF3R, CTF1, CTSC, CXCL2, CYP27A1, CYP3A4, CYP51A1, CYP7A1, DHCR7, DMD, DRD2, DYSF, E2F4, EBI3, EGF, EGFR, EGR1, EHHADH, ELOVL2, ENTPD1, EP300, EPAS1, ERBB2, ERBB3, ERBB4, EREG, ESR1, ESRRA, ETV1, F2, FABP2, FBXO44, FCGR1A, FDFT1, FDPS, FGF19, FGF4, FKBP4, FOXO4, GBX2, GCG, GGN, GGT7, GHRL, GLI2, GLRX, GNB1, GNB2, GNL3L, GPD1, GPER1, HMGB1, HMOX1, HOXA9, HRAS, HRH3, HSD11B1, HSD17B13, HSD17B4, HTT, ID2, ID3, IFNAR1, IFNB1, IFNG, IGF1R, IKBKB, IKBKG, IL10, IL13, IL1A, IL1B, IL2, IL22, IL23A, IL23R, IL3, IL33R, IL36A, IL37, IL4, IL6, IL6R, INSIG1, INSIG2, INSR, IRAK4, IRF4, IRS1, IRS2, JAK3, JUNB, KCNAB2, KCNE3, KDM1A, KLF15, LDB1, LDLR, LECT2, LEP, LEPR, LIPE, LMO4, LPIN1, LRAT, LRPAP1, LTB4R, MAF, MAFB, MARCO, MBTPS1, MDK, MEDAG, MIF, MLX, MLYCD, MPZ, MTOR, MTTP, MYOC, NCOA6, NCSTN, NFE2L2, NFKBIA, NFKBIE, NFX1, NFYA, NHLH2, NLRC4, NOS2, NOTCH1, NPAS2, NPC1, NPC1L1, NPFF, NPPB, NR0B2, NR1D1, NR1D2, NR1H2, NR1H3, NR1I2, NR1I3, NR3C1, NR3C2, NR4A1, NR5A2, NRIP1, OBP2B, OGA, OMA1, ONECUT1, OSBPL8, OSM, OSMR, PADI2, PARP1, PARP2, PDE3B, PER2, PEX5L, PHLPP1, PIAS3, PLA2G2D, PLAU, PLIN1, PML, PON1, POR, PPARA, PPARD, PPARG, PPARGC1A, PPARGC1B, PPIF, PPT1, PRDM1, PRDM16, PRKAA2, PRL, PRMT1, PSME3, PTBP1, PTGES, PTGS2, PTPN1, PTPN11, PTPRE, RAB1A, RARA, RETN, RIPK2, RIPK4, RNF139, RNF17, RNF40, RORA, RORC, RXRA, S100A8, SATB1, SCAP, SCD, SELENOS, SERPINA3, SFTPA1, SIRT1, SIRT2, SIRT6, SLC25A13, SLC39A13, SLC4A1, SMARCB1, SNAPC5, SOAT1, SOCS2, SOX5, SPINT1, SREBF1, SREBF2, ST8SIA1, STAR, STAT1, STAT3, STAT4, STAT5A, STAT6, STC1, STK25, SYN1, SYN2, TAC1, TGFB1, TGIF1, THBD, THRA, THRB, THRSP, TIGIT, TLR3, TLR9, TNF, TNFRSF1A, TNFSF12, TNNI3, TOP2B, TP53, TP73, TPPP3, TPSG1, TRD, TREM1, TRG, TRIB1, TRPA1, TRPM2, UCP1, USF1, USF2, VIPR1, WAC, XRCC5, YY1AP1, ZBTB20, ZSCAN1

Column: pone.0167747.s007.xlsx-upstreamanalysis_Nutr_vs_LowI-Upstream_Regulator
Genes (686): ABCA1, ABHD5, ACACA, ACACB, ACAT1, ACLY, ACOX1, ACP1, ACVRL1, ADAMTS12, ADCYAP1, ADGRL2, ADIPOQ, AFF1, AGT, AHR, AKIRIN2, AKT1, ALDH1A1, AMD1, ANGPT2, ANKRD42, APC, APLN, APOE, APP, AQP11, AR, ARNT, ARRB1, ARRB2, ARRDC3, ATAD2, ATF2, ATF4, ATF7, ATIC, ATM, ATP1A1, ATP7B, ATP8A2, AZGP1, B4GALT1, BAG6, BCAS3, BCKDHA, BDNF, BMAL1, BMP2, BMP7, BPTF, BRCA1, BRD2, BTG2, C1QL3, C5, C5AR1, C6, CACNA2D1, CALR, CAMKK2, CAPNS1, CARHSP1, CARM1, CASP1, CAT, CAVIN1, CCL2, CCL22, CCL5, CCN1, CCN2, CCN5, CCND1, CCR4, CD38, CD40, CD44, CD47, CD9, CDC25B, CDC45, CDH11, CDK2AP1, CDK9, CDKN1B, CDKN2A, CEBPA, CEBPB, CFTR, CHGA, CHRM4, CHUK, CIP2A, CLDN2, CLDN7, CLEC4E, CLOCK, CMA1, CNBP, CNGB3, CNTF, CPE, CREB1, CREBBP, CREBZF, CREM, CRTC2, CRX, CRY1, CRY2, CSDE1, CSF1, CSF2, CSF2RA, CSF2RB, CSF3, CTF1, CTNNB1, CTNNBIP1, CTSB, CTSC, CUL1, CXCL12, CXCL8, CYP27A1, CYP2C9, CYP3A4, CYP7A1, CYP8B1, DACT3, DCLK1, DDR2, DGAT2, DHCR7, DICER1, DKK1, DMD, DMP1, DOK2, DROSHA, DTNB, DUSP2, DUSP6, DVL1, EBF1, EBI3, EED, EEF1A1, EFNB1, EGF, EGFR, EGR1, EHHADH, EIF2AK2, EIF2AK3, ELF4, ELL, ELOVL2, ELOVL5, EMP2, ENG, ENO1, ENTPD5, EP300, EPAS1, EPOR, ERBB2, ERBB3, ERBB4, ERF, ERG, ERN1, ESR1, ESR2, ESRRA, ESRRG, ETS1, ETV1, ETV3, EZH2, F2, FABP2, FADD, FAM3B, FAS, FASN, FBXO44, FBXW7, FCGR1A, FDFT1, FDPS, FFAR1, FGF1, FGF19, FGF2, FGF21, FGF23, FGF4, FGFR1, FGFR2, FGR, FKBP4, FLT3, FN1, FOS, FOXA1, FOXA2, FOXC2, FOXO1, FOXO3, FOXO4, FOXO6, FSHR, FUBP1, FYN, G6PD, GAPDH, GATA4, GCG, GCGR, GCK, GDF2, GDF5, GGN, GGT7, GH1, GHR, GLI1, GLIPR1, GLRX, GNAI1, GNAS, GNB1, GNB2, GNL3L, GPAM, GPC3, GPER1, GPR65, GPR68, GRAP2, GTF3A, H1-2, H1-3, HDAC3, HDAC4, HDAC5, HDAC6, HDAC7, HDGF, HGF, HIF1A, HIVEP2, HLX, HMGA1, HMGB1, HMOX1, HNF1A, HNF1B, HNF4A, HNRNPC, HOXA10, HOXA5, HOXA9, HOXD3, HRAS, HSD11B1, HSD11B2, HSD17B13, HSD17B4, HSPA9, HTT, HUNK, HUWE1, ICAM1, ID2, ID3, IFNAR1, IFNB1, IFNG, IFNLR1, IGF1, IGF1R, IGF2, IGF2BP1, IGFBP2, IL10, IL13, IL17A, IL1A, IL1B, IL2, IL27, IL2RG, IL3, IL4, IL5, IL6, IL6R, IL6ST, IL7, IL9, IL9R, INPPL1, INS, INSIG1, INSIG2, INSR, IRAK4, IRS1, IRS2, ITGA2, ITGB1, ITGB2, ITGB3, ITPR2, ITPR3, JAG1, JAG2, JUN, JUNB, KAT5, KCNAB2, KCNE3, KCNK9, KDR, KIF3A, KIT, KL, KLF15, KLF4, KLF5, KLF6, KLF9, KRAS, LAMB2, LCAT, LCTL, LDLR, LEP, LEPR, LIMK1, LIPE, LMO1, LPIN1, LPL, LRP5, LRP6, LTA, LTBP1, MAD1L1, MAG, MAP2K1, MAP2K7, MAPK14, MAPK8, MAPK9, MAPKAPK2, MARCO, MARK2, MAX, MBTPS1, MED1, MED26, MERTK, MET, MGAT5, MIB1, MIF, MKX, MLLT3, MLXIPL, MLYCD, MMP13, MMP2, MMP9, MPZ, MRE11, MS4A1, MST1R, MTA1, MTOR, MTTP, MYBL1, MYC, MYD88, MYH9, MYOC, MYOD1, NACA, NCOA5, NCOR1, NCSTN, NEDD9, NFATC1, NFE2L2, NFIX, NFKB1, NFKBIA, NFX1, NFYA, NFYC, NHERF2, NHLH2, NKX3-1, NKX3-2, NME2, NOG, NOS2, NOSIP, NOTCH1, NPAS2, NPC1, NPC1L1, NPPB, NR0B2, NR1D1, NR1D2, NR1H2, NR1H3, NR1H4, NR1I3, NR2E1, NR3C1, NR3C2, NR4A1, NR4A3, NR5A2, NRG1, NRIP1, NSMCE3, NUPR1, OBP2B, OGA, OLIG2, OMG, OSM, P2RY14, PARP1, PAX1, PAX4, PCBP1, PCGF2, PCK1, PDE3A, PDE3B, PDE4B, PDGFB, PDGFRA, PDX1, PELP1, PER1, PER2, PEX5L, PFKFB1, PGR, PIK3CA, PIM1, PIN1, PIN4, PLAUR, PLIN5, PLSCR1, PML, POFUT1, POR, POU5F1, PPARA, PPARD, PPARG, PPARGC1A, PPARGC1B, PPIF, PPM1A, PPM1B, PPP2CA, PPP2R5A, PPP5C, PRDM1, PRDM16, PRDM2, PRDM5, PRKACA, PRKACB, PRKAG3, PRKCA, PRKCB, PRKCD, PRKCE, PRKDC, PRL, PRLR, PRMT1, PRMT5, PSEN1, PSMD4, PSME3, PTEN, PTGES, PTGS2, PTH, PTH1R, PTK2, PTPN1, PTPN11, PTPRE, PTPRJ, PTPRN2, PUF60, PURB, RAF1, RAMAC, RARA, RARG, RASSF6, RASSF8, RAX, RB1CC1, RBBP4, RBCK1, RBM14, RBM5, RBMS1, RBMS3, RELA, REST, RETN, RETNLB, RFX1, RGS3, RHEB, RIPK2, RIPK4, RND2, RNF111, RNF139, RNF17, RORA, RORC, RPA2, RPL15, RPL21, RPRD1B, RPS14, RPS20, RPS6KA5, RPSA, RUNX1, RUNX2, RUNX3, RXRA, SCAP, SCARB1, SCD, SCGB3A2, SERPINA3, SERPINA4, SERPINH1, SF1, SFTPA1, SH2B1, SH2B2, SIN3B, SIRT1, SIRT2, SIRT6, SLC13A1, SLC30A7, SLC4A1, SMAD1, SMAD3, SMAD7, SMARCA4, SMARCB1, SMO, SNAI2, SNAPC5, SNED1, SNRK, SOAT1, SOCS1, SOCS6, SOX2, SP1, SPI1, SPP1, SPTAN1, SRC, SREBF1, SREBF2, SSBP2, SSTR2, ST8SIA1, STAM, STAM2, STAMBP, STAT1, STAT3, STAT4, STAT5A, STAT6, STC1, STK11, STK25, STRAP, STX2, SUZ12, SYN1, SYN2, TAC1, TANK, TBK1, TBL1XR1, TBP, TCF3, TCF7L2, TDG, TGFB1, TGFBR1, TGFBR2, TGM2, THPO, THRB, THRSP, TLR4, TMPRSS4, TNF, TNFSF11, TNFSF12, TNKS, TOP2A, TOP2B, TOR2A, TP53, TP63, TP73, TPPP3, TPSG1, TRADD, TRAF7, TRAM2, TRD, TREM1, TRIM71, TRPA1, TRPM2, TSC22D3, TXNIP, TYMS, UCN, USF1, USF2, USP36, UTS2, VGLL3, VSNL1, VTN, WAC, WASHC1, WNT3A, WWTR1, XDH, YES1, YWHAB, YY1, YY1AP1, YY2, ZBTB14, ZBTB16, ZBTB20, ZHX2, ZMIZ1, ZMIZ2, ZNF100, ZNF254, ZNF300, ZNF429, ZNF43, ZNF431, ZNF528, ZNF665, ZNF708, ZNF746, ZNF85, ZYX

Column: pone.0167747.s007.xlsx-upstreamanalysis_Nutr_vs_Conv-Upstream_Regulator
Genes (579): ABHD5, ACACA, ACLY, ACO1, ACOX1, ACP1, ACVR1B, ADAMTS12, AFF1, AFF4, AHR, AKT1, ALDH1A1, ALDH2, AMD1, ANKRD17, APLN, APOE, AQP11, AQP7, AR, ATAD2, ATF6, ATIC, AURKA, AZGP1, B4GALT1, BAG6, BCAS3, BCKDHA, BCL6, BIRC5, BMAL1, BMP2, BPTF, BRCA1, BRD2, BRD4, BTC, C1QL3, CACNA2D1, CAMKK2, CARHSP1, CARM1, CAT, CAVIN1, CCAR2, CCL2, CCN1, CCN2, CCN5, CCND1, CCNT1, CD38, CD44, CD47, CD5, CD9, CDC25B, CDC37, CDC45, CDH11, CDK2AP1, CDK9, CEBPA, CEBPB, CHGA, CHRM4, CHUK, CIDEB, CIP2A, CLDN2, CLOCK, CMA1, CNBP, CPE, CPEB1, CPT1C, CREB1, CREB3L3, CREM, CRTC1, CRTC2, CRX, CSDE1, CSF1, CSF2, CSF2RA, CSF2RB, CSF3, CSNK2B, CTCF, CTNNB1, CTNNBIP1, CTR9, CTSB, CUL1, CXCL13, CYP3A4, CYP8B1, DACT3, DCLK1, DDR2, DDX17, DGAT2, DGCR8, DKK1, DOK2, DROSHA, DSP, DTNB, DUSP14, DUSP2, DUSP6, DVL1, EBI3, EED, EEF1A1, EGF, EGFR, EGR1, EIF2AK2, EIF4E, ELAVL1, ELL, ELOVL5, EMP2, ENO1, ENTPD5, EPAS1, EPCAM, EPOR, ERBB2, ERBB3, ERBB4, ERF, ERG, ERN1, ESR1, ESR2, ESRRG, ETS1, ETS2, ETV3, EZH2, F2, FADD, FBXW7, FFAR1, FGF19, FGF2, FGF21, FGF23, FGFR1, FGFR2, FGR, FKBP4, FLT3, FN1, FOS, FOSL1, FOXA1, FOXA2, FOXF1, FOXO1, FOXO3, FOXO4, FOXO6, FUBP1, FYN, G6PD, GAL3ST1, GATA1, GCG, GCK, GDF2, GDF5, GH1, GHR, GHRL, GLI1, GLIPR1, GNA12, GNAI1, GPAM, GPC3, GPR65, GRAP2, GREM1, GTF3A, H1-2, H1-3, HDAC1, HDAC2, HDAC3, HDAC4, HDAC5, HDAC6, HDAC7, HDGF, HGF, HIF1A, HIVEP2, HLX, HMGA1, HMOX1, HNF1A, HNF1B, HNF4A, HNRNPC, HOXA5, HOXA9, HOXC4, HOXD3, HRAS, HSD11B1, HSD11B2, HSD17B4, HSPA9, HTT, HUNK, HUWE1, HYOU1, IAPP, IFNG, IGF1, IGF2, IGF2BP1, IGF2R, IGFBP2, IL10, IL13, IL1A, IL1B, IL23A, IL23R, IL27, IL3, IL4, IL5, IL6, IL6R, IL6ST, IL7, IL9, IL9R, ING4, INPPL1, INS, INSIG1, INSIG2, INSR, IRAK4, IRF4, IRS1, IRS2, ITGA2, ITGB1, ITGB3, ITPR2, ITPR3, JAG1, JUN, JUP, KAT5, KCNK9, KDR, KIF3A, KIT, KL, KLF15, KLF6, KLF9, KRAS, LAMB2, LCTL, LDB1, LEP, LEPR, LIMK1, LIPE, LMO4, LPL, LRAT, LTA, LTBP4, MAD1L1, MAF, MAFF, MAG, MAP2K1, MAP2K3, MAP2K6, MAP2K7, MAP3K11, MAP3K8, MAPK3, MAPK8, MAPK9, MAPKAPK2, MAX, MAZ, MBD3, MED1, MED26, MEMO1, MEN1, MERTK, MET, MGAT3, MGAT5, MIF, MKNK1, MKX, MLLT3, MLYCD, MMP13, MMP2, MMP9, MPL, MRE11, MS4A1, MTOR, MTPN, MYC, MYD88, MYH9, NACA, NCOA5, NCOR1, NELFB, NFATC1, NFKBIA, NFYA, NFYC, NGF, NHERF2, NKX2-1, NKX3-1, NKX3-2, NME2, NOS2, NOSIP, NR0B2, NR1D1, NR1D2, NR1H3, NR1H4, NR1I3, NR3C1, NR3C2, NR4A1, NR4A3, NR5A2, NSMCE3, NUMBL, NUPR1, OMG, OSM, PAX3, PAX4, PCBP1, PCBP2, PCK1, PDE3B, PDGFB, PDGFRA, PDX1, PFKFB1, PGR, PIAS3, PIK3CA, PIM1, PIM2, PIN4, PLA2G4A, PLD1, PLIN5, PLSCR1, PNN, PNPT1, POR, PPARA, PPARD, PPARG, PPARGC1A, PPARGC1B, PPIF, PPM1A, PPM1B, PPP2R5A, PRDM1, PRDM2, PRDM5, PRKAA1, PRKACA, PRKACB, PRKAG3, PRKCA, PRKCB, PRKCE, PRL, PRLR, PRMT1, PSMD4, PTGES, PTGES3, PTH, PTH1R, PTK2, PTPA, PTPN1, PTPRJ, PTPRN2, PUF60, PURB, RABL6, RAMAC, RARA, RASSF6, RASSF8, RB1CC1, RBBP4, RBCK1, RBL1, RBL2, RBM14, RBM5, RBMS1, RBMS3, RELA, RETNLB, RFX1, RFX2, RGS19, RGS2, RGS3, RHEB, RHOA, RICTOR, RND2, RNF40, RORA, RORC, RPA2, RPL15, RPL21, RPRD1B, RPS14, RPS20, RPS6KA3, RUNX1, RUNX2, RUNX3, RXRA, S100A8, SASH1, SCAP, SCD, SERPINA4, SERPINH1, SF1, SFRP4, SFTPA1, SH2B1, SH2B2, SH3KBP1, SHH, SIN3A, SIN3B, SIRT1, SIRT6, SLC2A2, SLC30A7, SLC39A13, SMAD1, SMAD3, SMARCA1, SMARCA4, SMARCB1, SMO, SMPD1, SNAI2, SNED1, SNRK, SOX9, SP1, SPDEF, SPI1, SPINT1, SPP1, SPTAN1, SREBF1, SREBF2, SSBP2, SSTR2, STAG1, STAM, STAM2, STAMBP, STAT3, STAT6, STIM1, STK11, STK25, STRAP, STX2, SUZ12, TBK1, TBP, TCF3, TCF4, TCF7L2, TDG, TGFB1, TGFBR1, TGFBR2, THPO, THRB, TIGIT, TLR3, TLR9, TMPRSS4, TNC, TNF, TNFRSF8, TNFSF11, TNKS, TOP2A, TOR2A, TP53, TP73, TRAF7, TRAM2, TRIM71, TRPC1, TWIST1, TYMS, USF1, USF2, USP36, UTS2, VDR, VEGFA, VGLL3, VSNL1, VTN, WAC, WASHC1, WNT3A, WNT5A, WNT7B, WWTR1, YBX3, YES1, YY2, ZBTB14, ZBTB16, ZBTB20, ZBTB7B, ZHX2, ZMIZ1, ZMIZ2, ZNF100, ZNF217, ZNF254, ZNF300, ZNF384, ZNF429, ZNF43, ZNF431, ZNF528, ZNF665, ZNF708, ZNF746, ZNF85, ZNF91, ZSCAN1, ZYX

Column: pone.0167747.s007.xlsx-upstreamanalysis_Nutr_vs_Conv-Target_molecules_in_dataset
Genes (52): ABCG8, ADAMTS4, AK4, ARG2, ARVCF, BCOR, BTG2, CACNA1H, CHD4, CHI3L1, CLDN5, COL1A1, COQ10B, DSP, ELL2, ETNPPL, G6PC1, GADD45B, GCLC, GPAM, GPNMB, HDC, HP, HPGD, IGFBP1, IHH, INSIG1, IRS2, ITGA5, KANK2, KL, LAMA5, MARCO, MPZL2, MT1A, MYC, NEDD9, NKD1, NOCT, NR1D1, PCSK2, PDK4, PIM1, PLIN2, RHOB, ROR2, RORC, RTN4R, RXRG, S1PR3, SFRP1, SNTB1

Column: pone.0167747.s007.xlsx-upstreamanalysis_Nutr_vs_Conv-Unnamed_7
Genes (49): AK4, ARG2, BTG2, CACNA1H, CHD4, CHI3L1, CLDN5, COL1A1, DSP, ELL2, ETNPPL, G6PC1, GADD45B, GCLC, GPAM, GPNMB, GPRIN2, HDC, HDHD3, HP, HPGD, IGFBP1, IHH, INSIG1, IRS2, ITGA5, ITIH5, KL, LAMA5, MARCO, MPZL2, MT1A, MYC, NEDD9, NKD1, NOCT, NR1D1, PCSK2, PDK4, PIM1, PLIN2, RHOB, RORC, S1PR3, SAMD11, SFRP1, SLC2A5, THY1, WIF1

Column: pone.0167747.s007.xlsx-upstreamanalysis_Nutr_vs_Conv-Unnamed_8
Genes (51): ARG2, CHI3L1, CLDN5, COL1A1, DSP, ELL2, ETNPPL, G6PC1, GADD45B, GCLC, GPAM, GPNMB, HDC, HP, HPGD, IGFBP1, IHH, INSIG1, IRS2, ITGA5, ITIH5, KEL, KL, MARCO, MPZL2, MXRA5, MYC, NEDD9, NKD1, NOCT, NR1D1, PALMD, PCSK2, PDK4, PFKFB2, PIM1, PLIN2, RASGEF1B, RHOB, ROR2, RORC, RPS3A, RXRG, SDS, SFRP1, SLC2A5, SLCO4A1, SPNS2, SRM, THY1, WIF1

Column: pone.0167747.s007.xlsx-upstreamanalysis_Nutr_vs_Conv-Unnamed_9
Genes (43): ARVCF, CHI3L1, CLDN5, COL1A1, COQ10B, G6PC1, GADD45B, GCLC, GPAM, GPNMB, GPRIN2, HDC, HP, HPGD, IGFBP1, IHH, INSIG1, IRS2, ITGA5, ITIH5, KANK2, KL, LAMA5, MPZL2, MYC, NEDD9, NKD1, NR1D1, PCSK2, PDK4, PIM1, PLIN2, REC8, RHOB, ROR2, RORC, RXRG, S1PR3, SDS, SFRP1, SRM, THY1, WIF1

Column: pone.0167747.s007.xlsx-upstreamanalysis_Nutr_vs_Conv-Unnamed_10
Genes (41): COL1A1, DSP, ETNPPL, G6PC1, GADD45B, GPAM, GPNMB, GSE1, HDC, HP, HPGD, IGFBP1, INSIG1, IRS2, ITGA5, KL, LAMA5, MPZL2, MT1A, MYC, NEDD9, NOCT, NR1D1, PALMD, PCSK2, PDK4, PIM1, PLIN2, REC8, RHOB, RORC, RXRG, S1PR3, SDS, SEMA4B, SFRP1, SLC2A5, SNTB1, SRM, THY1, WIF1

Column: pone.0167747.s007.xlsx-upstreamanalysis_Nutr_vs_Conv-Unnamed_11
Genes (33): CHI3L1, G6PC1, GADD45B, GCLC, HP, HPGD, IGFBP1, IHH, INSIG1, IRS2, ITGA5, MARCO, MPZL2, MYC, NEDD9, NKD1, NR1D1, PCSK2, PDK4, PFKFB2, PIM1, PLIN2, PRSS22, RHOB, RORC, RPS3A, RXRG, SFRP1, SLC2A5, SNTB1, SRM, THY1, WIF1

Column: pone.0167747.s007.xlsx-upstreamanalysis_Nutr_vs_Conv-Unnamed_12
Genes (29): CLDN5, DDI2, GADD45B, GCLC, HP, HPGD, IGFBP1, INSIG1, IRS2, ITGA5, KEL, LAMA5, MPZL2, MYC, NEDD9, NKD1, NR1D1, PDK4, PIM1, PLIN2, RBP5, REC8, RHOB, RORC, SFRP1, SLC2A5, SRM, THY1, TMCC3

Column: pone.0167747.s007.xlsx-upstreamanalysis_Nutr_vs_Conv-Unnamed_13
Genes (29): COL1A1, GCLC, GPAM, GSE1, HP, HPGD, IGFBP1, IRS2, ITGA5, MPZL2, MT1A, MYC, NEDD9, NKD1, NR1D1, PCSK2, PDK4, PIM1, PLIN2, RHOB, RORC, RXRG, S1PR3, SDS, SFRP1, SLC2A5, SRM, THY1, WIF1

Column: pone.0167747.s007.xlsx-upstreamanalysis_Nutr_vs_Conv-Unnamed_14
Genes (21): GADD45B, GPAM, HP, IGFBP1, IRS2, MYC, NR1D1, PCSK2, PDK4, PIM1, PLIN2, PRSS22, RASGEF1B, RHOB, ROR2, RORC, SDS, SFRP1, SLC2A5, SRM, WIF1

Column: pone.0167747.s007.xlsx-upstreamanalysis_Nutr_vs_Conv-Unnamed_15
Genes (17): GCLC, HDC, HPGD, IGFBP1, IRS2, MYC, NEDD9, NR1D1, PDK4, PLIN2, RHOB, RORC, RPS3A, RXRG, S1PR3, SLC2A5, SRM

Column: pone.0167747.s007.xlsx-upstreamanalysis_Nutr_vs_Conv-Unnamed_16
Genes (16): HDC, HP, IGFBP1, IHH, ITGA5, PALMD, PDK4, PIM1, PLIN2, RND1, RORC, RXRG, SFRP1, SRM, THY1, WIF1

Column: pone.0167747.s007.xlsx-upstreamanalysis_Nutr_vs_Conv-Unnamed_17
Genes (10): HP, HPGD, IRS2, MYC, PDK4, RASGEF1B, RORC, RTN4RL1, S1PR3, THY1

Column: pone.0167747.s007.xlsx-upstreamanalysis_Nutr_vs_Conv-Unnamed_18
Genes (11): HPGD, IGFBP1, ITGA5, MYC, NEDD9, NR1D1, RBP5, RHOB, SAMD11, SFRP1, THY1

Column: pone.0167747.s007.xlsx-upstreamanalysis_Nutr_vs_Conv-Unnamed_19
Genes (10): IGFBP1, INSIG1, LAMA5, NEDD9, PCSK2, PIM1, RORC, S1PR3, SRM, THY1

Column: pone.0167747.s007.xlsx-upstreamanalysis_Nutr_vs_Conv-Unnamed_20
Genes (9): INSIG1, IRS2, MARCO, PDK4, PIM1, PRSS22, SLC2A5, THY1, TRIM8

Column: pone.0167747.s007.xlsx-upstreamanalysis_Nutr_vs_Conv-Unnamed_22
Genes (5): KL, MARCO, MYC, RND1, RORC

Column: pone.0167747.s007.xlsx-upstreamanalysis_Nutr_vs_Conv-Unnamed_23
Genes (6): MT1A, MYC, PCSK2, RORC, SFRP1, THY1

Column: pone.0167747.s006.xlsx-Pathways_LowI_vs_Conv-Molecules
Caption: and small molecule biochemistry. The full list of significantly enriched pathways is given in **S4 Table**  Canonical pathways enriched in the experimental diets using IPA.The ratio values (number of molecules in a given pathway that meets cut criteria, divided by total number of molecules that make up that pathway) are also presented.(XLSX)  Click here for additional data file
Genes (26): ADRB2, AK4, ARG2, BMAL1, CARD10, CXCL3, FASN, FCER1G, FCGR1A, FDFT1, GADD45G, GALE, GAS2, HIP1R, HMGCS1, HSD17B7, NOCT, PALD1, PPP1R3C, ROR2, RORC, RPS3A, SDS, SERPINA3, SFRP1, SRM

Column: pone.0167747.s008.txt--row; pone.0167747.s008.txt--column
Caption: of significant and relevant correlations were found with Ca, Fe, Mn, Se and Zn (**S6 Table**)  Correlation matrix of Pearson product-moment correlations between liver mineral profiles and differentially expressed genes.Pearson product-moment correlation coefficients and P values are reported for all correlations.(TXT)  Click here for additional data file
Genes (172): ABCG8, ADAMTS14, ADAMTS4, ADRB2, AK4, ANGPTL8, ANXA3, ARG2, ARHGEF9, ARVCF, BCL2L14, BCOR, BMAL1, BRD10, BTG2, CACNA1H, CAPN2, CARD10, CARNS1, CD5L, CD68, CHD4, CHI3L1, CITED4, CLDN5, COL1A1, COQ10B, CXCL3, CXXC5, DDI2, DDIT4, DNAJC12, DNHD1, DPP9, DSP, DUSP1, ELL2, EPCAM, EPHB3, EPYC, ETNPPL, FASN, FBXO39, FCER1G, FCGR1A, FDFT1, FGF12, G6PC1, GADD45B, GADD45G, GALE, GAS2, GCLC, GNMT, GPAM, GPNMB, GPRIN2, GSE1, HDC, HDHD3, HIP1R, HMGCR, HMGCS1, HP, HPGD, HSD17B7, IGFBP1, IHH, INSIG1, IRF6, IRS2, ITGA5, ITIH5, ITPRIP, KANK2, KCNA4, KCNJ2, KEL, KL, LAMA5, LNP1, LURAP1L, MAFB, MAPK12, MARCO, MIOX, MOB3C, MPZL2, MRAP, MT1A, MTARC1, MXRA5, MYC, N4BP2L1, NEDD9, NKD1, NOCT, NOTCH1, NR1D1, NYNRIN, OCA2, ODAD2, OSCP1, PALD1, PALMD, PANK3, PBLD, PCDH1, PCDH12, PCSK2, PDK4, PFKFB2, PIM1, PLEKHH3, PLIN2, PLS3, PNMA8A, PPP1R3B, PPP1R3C, PROSER2, PRSS22, RAD9B, RASGEF1B, RBP5, REC8, RHOB, RND1, RNF43, ROR2, RORC, RTN4R, RTN4RL1, RXRG, S1PR3, SAMD11, SDS, SEMA4B, SETD1B, SFRP1, SLC17A3, SLC25A48, SLC2A5, SLC5A8, SLCO4A1, SMAD7, SMAP2, SNTB1, SNX19, SOWAHB, SPMIP4, SPNS2, SRM, SYN3, THY1, TLE6, TMCC3, TMEM129, TMEM140, TMEM169, TMEM86B, TNRC18, TRIM31, TRIM8, TTC39C, TUBA4A, TUBA8, UBE2T, WIF1, WWC1, ZFAND5, ZNF608, ZNRF3

Column: pone.0167747.s004.xlsx-Significant_RES-Unnamed_2
Caption: Differential alternative splicing events for all comparisons using rMATS.Significant differences (FDR < 0.05) in the inclusion of splicing events across the experimental diets. Conv: conventional diet; LowI: low-impact diet.(XLSX)  Click here for additional data file
Genes (6): C2, CTH, FN1, LRRFIP1, MCAM, TPM2

Column: pone.0167747.s005.xlsx-LowI_vs_Conv-Gene
Caption: significant splicing events in 7 genes were found after multiple testing correction (Table 4, **S3 Table**)  Differentially expressed genes (FDR < 0.05) for comparison among experimental diets.LowI: low-impact; Conv: conventional diet; Nutr: nutraceutical diet.(XLSX)  Click here for additional data file
Genes (75): ABCC5, ADAMTS4, ADRB2, AK4, ANGPTL8, ANXA3, ARG2, BCL2L14, BMAL1, BRD10, CARD10, CD5L, CD68, CITED4, CXCL3, CXXC5, DNHD1, EPYC, FASN, FCER1G, FCGR1A, FDFT1, GADD45G, GALE, GAS2, GNMT, HIP1R, HMGCR, HMGCS1, HP, HSD17B7, IRF6, ITPRIP, KCNA4, KCNJ2, LURAP1L, MAFB, MRAP, MT1A, MT1E, N4BP2L1, NOCT, ODAD2, OSCP1, PALD1, PANK3, PBLD, PCDH12, PCSK2, PDK4, PLAC8, PNMA8A, PPP1R3C, RAD9B, REC8, ROR2, RORC, SDS, SETD1B, SFRP1, SLC17A3, SLC5A8, SOWAHB, SPMIP4, SRM, SYN3, TMEM129, TPSAB1, TRIM31, TTC39C, TUBA4A, TUBA8, VCAM1, WWC1, ZFAND5

Column: pone.0167747.s005.xlsx-Nutr_vs_LowI-Gene
Genes (152): ABCG8, ADAMTS14, ADRB2, ANGPTL8, ANXA3, ARHGEF9, ARVCF, BCL2L14, BCOR, BMAL1, BRD10, BTG2, CACNA1H, CAPN2, CARD10, CARNS1, CD5L, CD68, CHD4, CHI3L1, CITED4, CLDN5, COL1A1, COQ10B, CXCL3, CXXC5, DDI2, DDIT4, DNAJC12, DNHD1, DPP9, DSP, DUSP1, ELL2, EPCAM, EPHB3, EPYC, ETNPPL, FASN, FBXO39, FCER1G, FCGR1A, FDFT1, FGF12, G6PC1, GADD45B, GADD45G, GALE, GAS2, GCLC, GPAM, GPNMB, GPRIN2, GSE1, HDC, HDHD3, HIP1R, HMGCR, HMGCS1, HPGD, HSD17B7, IGFBP1, IHH, INSIG1, IRF6, IRS2, ITGA5, ITIH5, ITPRIP, KANK2, KCNA4, KCNJ2, KEL, KL, LAMA5, LNP1, LURAP1L, MAFB, MAPK12, MARCO, MIOX, MOB3C, MPZL2, MTARC1, MXRA5, MYC, N4BP2L1, NEDD9, NKD1, NOCT, NOTCH1, NR1D1, NYNRIN, PALD1, PALMD, PANK3, PBLD, PCDH1, PCDH12, PDK4, PFKFB2, PIM1, PLAC8, PLEKHH3, PLS3, PNMA8A, PPP1R3B, PPP1R3C, PROSER2, PRSS22, RAD9B, RASGEF1B, RBP5, RHOB, RND1, RNF43, RPL15, RTN4R, RTN4RL1, RXRG, S1PR3, SAMD11, SEMA4B, SETD1B, SLC25A48, SLC2A5, SLCO4A1, SMAD7, SNTB1, SNX19, SOWAHB, SPNS2, SYN3, THY1, TLE6, TMCC3, TMEM129, TMEM140, TMEM169, TMEM86B, TNRC18, TRIM31, TRIM8, TUBA4A, TUBA8, UBE2T, VCAM1, WIF1, WWC1, ZFAND5, ZNF608, ZNRF3

Column: pone.0167747.s005.xlsx-Nutr_vs_Conv-Gene
Genes (100): ABCC5, ABCG8, ADAMTS14, ADAMTS4, AK4, ARG2, ARVCF, BCOR, BTG2, CACNA1H, CARNS1, CHD4, CHI3L1, CLDN5, COL1A1, COQ10B, DDI2, DPP9, DSP, ELL2, ETNPPL, FBXO39, G6PC1, GADD45B, GCLC, GPAM, GPNMB, GPRIN2, GSE1, HDC, HDHD3, HP, HPGD, IGFBP1, IHH, INSIG1, IRS2, ITGA5, ITIH5, KANK2, KEL, KL, LAMA5, LURAP1L, MARCO, MOB3C, MPZL2, MT1A, MT1E, MTARC1, MXRA5, MYC, NEDD9, NKD1, NOCT, NR1D1, NYNRIN, PALMD, PCSK2, PDK4, PFKFB2, PIM1, PLEKHH3, PLIN2, PROSER2, PRSS22, RASGEF1B, RBP5, REC8, RHOB, RND1, RNF43, ROR2, RORC, RPL15, RTN4R, RTN4RL1, RXRG, S1PR3, SAMD11, SDS, SEMA4B, SFRP1, SLC17A3, SLC25A48, SLC2A5, SLC5A8, SLCO4A1, SMAP2, SNTB1, SPNS2, SRM, THY1, TMCC3, TMEM86B, TPSAB1, TRIM8, TTC39C, WIF1, ZNF608
